Paper: PMC2957137
Source: Rummagene, which extracts columns of genes from supplementary tables. Genes are given as human symbols even where the study used another organism, and not in the table's order.

Column: JNA2010-179594.nxml--Unnamed_7
Caption: to mutations. Some of human genetic diseases are associated to defects in DNA repair (**Table 1**)  Distribution of DNA repair genes. ∗1Related human diseases are listed by referencing the following databases: KEGG disease (http://www.genome.jp/kegg/disease/), GeneCards (http://www.genecards.org/), and Online Mendelian Inheritance in Man (http://www.ncbi.nlm.nih.gov/omim). ∗2Descriptions in the parentheses indicate the subunit organizations of holoenzymesMGMTALKBH2, ALKBH3NTHL1MPG, (MAG, AAG)UngSMUG1MBD4 (MED1)TDGOGG1MUTYHNEIL1NEIL2NEIL3EndoVAPEX1 (APE1, APEX, HAP1, REF1),APEX2PolβPolγLIG3 (ATP-dependent)XRCC1PARP1 (ADPRT)PARP2 (ADPRTL2)XPCRAD23B (HR23B)RAD23A (HHR23A)XPAXPB (ERCC3)ERCC2GTF2H1GTF2H2GTF2H3GTF2H4GTF2H5 (TTDA)CDK7CCNHMNAT1 (MAT1)ERCC5ERCC1ERCC4CSB (ERCC6)CSA (ERCC8)DDB1 (XPE)DDB2 (XPE)MMS19MutSα (MSH2/MSH6) MutSβ (MSH2/MSH3)PCNARFC (RFC1-5)∗2MutLα (MLH1/PMS2) MutLβ (MLH1/PMS1) MutLγ (MLH1/MLH3)—EXO1RPA (RPA1-3)∗2DNA2BLMCTIP (RBBP8)RAD50MRE11ANBN (NBS1)RPA (RPA1-3)RAD52BRCA2RAD54LRAD54BXRCC2XRCC3RAD51L1RAD51CRAD51L3RAD51WRNRECQLFANCMGEN1MUS81EME1SLX1 (GIYD2)SLX4 (BTBD12)
Genes (46): APEX2, BLM, BRCA2, CCNH, CDK7, DNA2, EME1, ERCC1, ERCC2, ERCC4, ERCC5, EXO1, FANCM, GEN1, GTF2H1, GTF2H2, GTF2H3, GTF2H4, MGMT, MMS19, MRE11, MUS81, MUTYH, NEIL1, NEIL2, NEIL3, NTHL1, OGG1, PCNA, RAD50, RAD51, RAD51B, RAD51C, RAD51D, RAD52, RAD54B, RAD54L, RECQL, SMUG1, TDG, WRN, XPA, XPC, XRCC1, XRCC2, XRCC3
